Paper: PMC6664430
Gene lists read by software from the paper's tables and supplementary files (Rummagene). Names were converted to human gene symbols, whatever the organism studied; row order is not kept.

Column: v1.xml-Table_2-Unnamed_0
Genes (12): BAP1, CDKN2A, GLI3, IDH2, KRAS, MAGEB4, MEGF8, PTEN, SERPINA3, SMAD4, TP53, TTN
